Source: Rummagene, which extracts columns of genes from supplementary tables. Genes are given as human symbols even where the study used another organism, and not in the table's order.

Genes (2488): EPAS1, CCDC184, RASL10A, RFWD3, NPY1R, CENPB, UQCRQ, DHRS2, TOE1, PSMC6, AOC3, MT-ATP6, TCIRG1, TAGLN2, PSPC1, GPI, NTRK2, KCNMA1, ONECUT2, S100A9, HAUS2, LGALS9C, ORC6, CERS6, GARIN1B, MST1R, VWA5A, TIMELESS, LPGAT1, GSTM4, IL4R, SLC38A6, CD82, NCAPG, POLB, MTFR1L, MFSD2A, VDR, SLC7A2, FAM234B, SDC2, ASAH1, NAA50, CD9, SLC39A2, ALDH1A2, FAM222A, PROS1, ATAD3A, CREG1, LSM3, MCTP1, NDOR1, ABCA7, NEIL3, PLOD2, HLA-A, GAL, WWP1, PTPN13, RIT1, DPYSL3, P2RY11, MRPL4, STAC, ZNFX1, POLQ, CA12, CDKN2C, COL9A2, TRIM34, TMEM45A, HAPSTR2, UCP3, TINCR, STMN1, PRDX6, GLRX5, SETD4, TMEM178B, TAF13, TMX1, SPIRE1, SAMHD1, RASGRP1, HLA-DPA1, APLNR, ITPKB, ARHGAP22, FHOD3, H4C14, ENTREP3, PABPC4, NHLH1, CEBPD, PKN2, CC2D1A, ATP10D, CYP4F3, RALGAPA2, DDX39A, UBE2T, MSX2, SLITRK5, CHPT1, AHNAK, PRPF3, GALNT18, HLA-F, ZWINT, EPS15L1, FAF2, SYDE1, BUB1B, MELK, OPTN, RBM12B, CNTNAP3, KIFC1, FANCI, MICAL1, NOS1AP, LGI2, ADH1C, EFHD2, EPHX3, BDH2, PFKP, CASP4, STK4, KRABD1, DMBX1, S1PR2, TREX1, ZFP36, PTPRU, THBD, CYP4Z1, TC2N, SLC5A6, MAPRE1, APOL3, MTFP1, TMEM64, RAB35, FANCD2, ANP32E, C2CD3, PPARGC1B, AP2B1, RAD51C, DNMT1, LONP2, BRDT, GSAP, NDUFA12, PCBP3, RNF128, UTP11, POLE, ERO1A, ANO6, WDR47, DNAJB13, CD7, BRI3BP, RTTN, MALL, CCT5, FEZF1, PGCKA1, SEMA6B, GAS2L3, CENPO, ATP6V1H, TMEM11, PCDHA3, RAPGEF5, CCND3, GORASP1, EED, RGS4, B4GALNT1, TMCC2, PEAK1, SMCO4, RPL7, GIPC1, MCOLN1, SERPINB7, SAV1, SHD, SLC1A3, SPARCL1, SPC24, CMTM4, MFAP1, ABCB10, CX3CR1, RMDN3, ERV3-1, NUF2, BSG, UMPS, ACTBL2, KHSRP, PABPC1, NOP58, ACOT7, IDH2, LMNA, SGK3, MTUS2, PVR, PLA2G3, IFIT5, CMYA5, FZD8, PDLIM1, ARHGEF39, DRAM1, KIF2C, MUL1, C19orf47, TCEAL2, SCAP, GAD1, ITGA11, NRDC, TFAP2C, SCRN1, ACSL1, PSMD2, SULT1B1, NCALD, CDC42, GFOD1, P2RY6, HMOX1, CCDC47, HARS2, RBM44, GATA2, ITPRIPL2, CYP4F22, SDCBP2, MYADM, SEPTIN8, PSMA3, IL27RA, CMC2, PSMB4, SAGE1, MEF2C, CENPVL1, PCSK5, DNASE1L3, FGFR1, SLCO5A1, IKBKE, FRMD6, NOP2, AGT, YWHAH, NR4A3, SNAP91, UST, FZD1, MRPL54, DZIP1L, CMPK1, SH3BGRL2, PGAM5, GLB1L2, GLRX, TMPO, TRAF5, PLSCR1, SPTLC3, TMEM108, ESRRG, KIF20A, RFX2, WNT5A, ZNF552, GRIP1, NLGN1, PLAUR, RPS27L, SNURF, GPR39, ADD3, MKNK2, PGRMC1, PEX26, HS3ST3A1, IGFBP3, XPO7, TNFRSF13C, SLC41A2, CDC42EP3, CTRB1, REEP4, PFKFB2, ATP5PO, HES1, ABCB9, LRRTM3, VNN2, ALOXE3, DIPK1A, C10orf62, NKD1, PIK3R3, WBP1L, SEMA4B, RPL27, CTPS1, FAU, CEMIP2, MED9, KLK1, ALDH4A1, LRP4, PITX2, DOHH, IFI16, SMARCA4, MGST1, TRMT10C, PCDH19, EXOSC9, PPAN-P2RY11, PAPSS2, LUZP1, GJB2, CCL28, CDK18, CORO1A, RSPO4, ELOVL1, IL20RB, ADAM21, GABARAPL1, ILDR2, TMEM102, GINS2, FAT2, RHBDL2, CDC42SE2, TCF3, VDAC2, UBE2K, ELOVL4, THAP6, TKT, GGTLC2, LTBP1, FKBP1A, MRPL47, CHD4, DUSP2, UGT8, CHAC2, TENT5A, CPNE9, QRICH1, PFDN6, CDH3, CAPN15, H2BC14, COASY, DIAPH3, SLC4A11, NNT, PCDHB7, TPTE, AMH, ARPC5, FDFT1, GRHL2, CENPE, R3HCC1, DRC2, BTN2A2, RMC1, TAOK2, PPTC7, CIAO2A, MPDU1, DDOST, HTR7, SHC1, MICOS13, KNG1, MAGEC3, MAPK4, MGAT1, DUSP4, NDUFS5, UQCR11, EPHA2, LNX1, ZNF335, ELL2, NEDD4, CYP4F11, FAM89A, DONSON, SMTN, ATP6V1A, KCNIP4, BIRC2, DEPDC1B, MICA, UBE2E1, PWP2, NME1, HSPA4, UBE2S, MBD2, GOLGA8H, SLIRP, SMAD9, NUP155, DHX9, ATG4D, TENT5C, SRP54, CASTOR2, USP54, ATP6V0C, RHPN2, GBP1, SLC39A8, RLIG1, KPNA2, PLCL2, FBXO33, LMNB1, SCG5, ARMH4, LPL, PALMD, UBALD1, SIMC1, AQP1, MYLIP, RNF114, NXF1, CSGALNACT1, SLC35G1, H3-7, HNRNPU, CCDC80, LRRC8E, MLKL, SLC5A3, POLR2A, THOP1, WDR62, ENTPD3, TAS2R9, PIM3, ATAD2, SLC26A4, HSPE1-MOB4, H3C10, ADNP, SEMA3C, ADD2, HSPB8, ZNF672, VRK1, PLS1, C17orf67, POFUT3, LIME1, PLK2, HINT1, TTC9, APOL6, RPS27, FMN2, CLEC2A, RBM27-POU4F3, POU5F1, SOX9, ID2, AP1M1, BRIP1, SOWAHD, CFL1, SLTM, HSPD1, NPR3, HEXIM1, PPM1J, CBR1, SLC38A2, IFNAR2-IL10RB, GPSM2, DIO2, ARTN, UTP15, ATAD3C, CNTNAP3C, EML3, ALDOA, NLRP2, UGT2B17, ACAD8, KIF18B, SLC16A10, ENTREP2, UBA52, TICRR, TNFAIP3, NMU, CRYAB, TCIM, ARHGEF18, S100A14, KPNA3, PTER, REXO1, TRIM39-RPP21, TOX3, ZNF488, SNX25, CARMIL1, STOX2, ACER1, TFRC, ASTL, FOXO6, LOC102724428, RASGRP3, EIF1B, TSPAN5, SLC26A3, GDE1, KLHL38, TMEM167A, POM121, ADAMTS4, PRKACA, PRPF6, RPS6KA1, USP24, MYB, UTP3, ZDHHC11, NFAM1, NAB1, PIP5K1C, C1QTNF4, PTGS2, TTK, TEKT5, H2BC7, IQGAP1, H2AC12, ADCY9, POLA2, SORD, CP, NPM1, SRXN1, UBTD1, VNN1, AMMECR1L, UBL5, C3orf52, PANX1, MBNL2, SLC9A1, ARSK, GTF2H2C, SLC6A20, RNF112, DECR1, PGLYRP2, HS6ST1, H4C8, C19orf85, SGO1, SPTBN1, FAM171A1, PLA1A, C1orf74, EVA1C, ATP6V0B, R3HDM4, MRPL21, USB1, FOXQ1, GTSE1, HJURP, ALCAM, PSME4, IFFO2, GLYATL2, ZC3H12A, MRPL34, MTF1, NOMO3, SLC22A15, CDC14A, JADE1, MT-ND5, IFIT2, CD22, MBNL1, RIPOR3, PPP3CC, CAB39, ELF3, PKD2, HOXA9, CHADL, DRG2, RNF11, FAM111B, NPC1, PLK3, RHOBTB1, CABYR, SYN2, CAND1, RTN4RL1, GUCY2D, ENO1, ODC1, NDUFA7, SYT17, PPM1K, ZC3H12C, CAPN14, PCDH11Y, RAD23A, H1-2, MRPS6, FTSJ3, HSPH1, UBQLN4, TRABD2B, CCDC160, NCAPH, CASP10, CADPS2, GK, SAT1, HOGA1, SLFN12, FGD1, RPS20, ELOF1, ANKRD29, ABCD3, UGT1A4, CENPVL2, ABTB3, PPP4R3A, TOP2A, LIMCH1, SREBF1, TRIM28, RNF182, PKMYT1, SCML4, TNFRSF1B, IKBKB, GTF2B, MPZL2, DCTPP1, ABCA12, PCP2, PTPRT, PPP1R9B, SH3PXD2B, SLC19A3, APOL1, AKR1C1, RAD18, RNF150, CNNM4, CCSER1, RHBG, HLA-DMB, HYOU1, EMP2, RANBP9, HPSE, TNC, CDKN1B, EIF4EBP2, BCAR1, PDGFRL, DNAJC11, SLC37A1, INSR, CYP4B1, TGM2, RNF217, KANSL1, PHTF2, ENC1, GTF2F1, DNM3, TCOF1, CALM1, LIPH, SAMD4A, CCDC106, NALCN, SETD7, KRT32, LEPROTL1, RPSA, TBCA, PI4K2A, FAM86B2, POGK, UGT2B15, NACC1, CAPZA1, CDC6, CHERP, GLA, TICAM1, NDUFA3, UTY, WDR44, IFT25, H2BC21, PMFBP1, TMEM255B, H1-5, C11orf98, ABCC5, WIZ, NUDT11, VTCN1, COX4I1, CDCA2, TPD52L1, TIPIN, INAVA, RCSD1, NQO1, RELT, LZTS1, POLE2, RNFT1, CDCA5, ARRB1, E2F8, PYGB, IL17RB, STIP1, FBXO31, ECI2, MINDY4, LONRF2, NEB, SLC66A2, PPME1, ELOVL6, ORC1, FAM107B, APOC1, NLRC5, CA4, ELOA, UNC45B, ENPP1, HSPB1, PSMA6, CXCL11, SNX14, TAFA4, LAMB1, HYAL3, GRAMD1B, CEP43, GLMN, ANKRD12, PRCC, ICAM2, SMC4, DHX37, JMJD7, DMBT1, ADAMTSL3, CENPS-CORT, CBX2, TNFRSF12A, RND3, IVL, GEM, DOCK8, H2AC20, SSH3, ITM2A, IL32, TMBIM1, MLIP, HNRNPDL, NFKB2, CD68, STC1, ARHGDIA, C19orf53, TPX2, NKG7, SIK1, LDLRAD3, PITX1, LAMB3, SNPH, ABHD13, NAIP, PLA2G4E, CISH, UGT2B7, DOCK10, JMJD6, EXOG, PRTG, DOCK5, SNX27, ATOH8, LRFN2, SGMS2, DNAJC9, DCLK2, ASPH, ACP2, SUPT6H, H3C2, GAN, ATRIP, ABCA4, ABRACL, ZNF619, ZDHHC3, SYNE3, ETV6, PIN1, SLC22A23, SOWAHA, DOCK4, PLOD1, FKBP4, RRP7A, STARD7, FARSA, PIP, SLC9A9, PPP6R1, PAICS, SMN1, H2AC11, ARHGAP30, ST6GALNAC4, RPS6KB2, DSN1, TNS3, ZBED6, ENOPH1, TUBA8, DHCR24, CTSK, POLD3, CPE, EIF3I, FYTTD1, SH2D4B, SCAMP3, CD36, CEP85, MPV17L2, H2BC17, TMEM74, KIF11, SLC43A3, FEM1A, IDE, NHLRC4, ACTB, RARA, SP2, LSM7, SCAMP4, BTG1, ALKBH6, RNF223, SPAG5, RACGAP1, PET117, DNTTIP2, CSE1L, RAVER2, ZNF35, MARS2, FAM47E-STBD1, ETS2, CDK2, P4HA1, KCNIP3, AKR1C3, CYP27A1, SELENBP1, PKM, ACSF2, HSPA8, COPS9, H3C4, TIMM17A, DOCK11, FRAS1, B3GNT2, CHST11, HECTD3, FEN1, CPTP, MED14, CCL20, SPC25, GABRB2, BTG3, FGD6, ELOVL5, H2AX, CCT2, WWC3, ANKRD34B, ZNF778, ARL4D, RFC1, PGM5, FAM124A, COX8A, TLDC2, PGF, SAA1, PACRG, RANBP3L, FAM13C, UGT1A6, SHROOM3, HSP90B1, BAG4, MAU2, CYP2C18, RGL1, OAS3, MARVELD2, LTB4R, SLC9A7, NXPH3, IGFBP5, RFTN1, TMA7, NUDT4B, PCOLCE2, RHBDL1, CLUH, MUCL1, CHST3, HR, AMHR2, FRG2, SELENOK, COX7C, SPRED1, PRDM2, ATXN1, HRH2, CA14, PRKN, MCM8, MYCBP, CT45A10, VWA7, DDX46, SERF1A, SNRNP27, CDC42EP4, KIF22, FN3KRP, MCM3, MTUS1, HEPHL1, GTPBP4, TUBA1A, GNRH2, TMC5, KRT7, SYT11, ETF1, HNRNPAB, SECISBP2L, GTF3A, ASIC4, GLI3, SLC30A3, FAM81A, ATP10A, CDKN2A, NOMO1, NAP1L2, UQCR10, BST2, TFF1, SGK2, SULT2B1, PLCL1, AHDC1, SPAG1, SLC25A1, DNAJC1, TK1, RAPH1, DIXDC1, TCAF2, ATP1A2, ZNG1A, SERPINB11, SLC16A14, H2BC12, FBXO45, SERPINI1, PDZD2, SCCPDH, RBM38, PLEKHA6, SQSTM1, GNAL, BCL2L15, YOD1, SLC19A2, UTP4, CLDN7, VWCE, ISOC1, TERF2IP, ESCO2, BZW2, HAO2, CILP2, TMEM208, SMAD3, SRRM1, IL16, SYF2, RPL28, GATA6, PIAS1, CDKN2D, TACSTD2, LIFR, CCN2, NKX6-1, MTSS1, GRAMD2A, KCNK1, SPEN, KIF16B, TOMM40, SARDH, MOXD1, ARHGEF38, GABRE, STRIT1, GPR137C, LGALS9, ICOSLG, CHD8, DNAJC6, ID3, GPAT3, S100A11, TLR2, POU4F1, STT3A, LDLRAP1, FCHO1, SPSB1, FAM32A, NR2F1, PEDS1-UBE2V1, AMIGO2, GDI2, DYRK3, RCAN1, FKBP1C, DAD1, GALNT17, SCAF1, TIPARP, WDR77, NFKB1, CDK14, PYGL, VARS1, GREM2, TMEM154, ATG3, CD226, DMRT2, ATP1B1, SLC7A7, SCML2, SYNE2, C4orf46, PLCD3, DGKG, SLC27A2, SHISA9, DDO, VWA3A, NOD2, TNNC2, RAB2A, VDAC1, MDC1, UBA6, SLC25A34, NT5DC2, TTF2, MSANTD1, TTPA, NDRG1, C1orf226, EGFR, PLAAT2, NDFIP1, FUS, PRRT1B, PSMA5, DIPK2A, TXNDC16, TUBGCP4, ENG, RPTOR, ARHGAP11A, H2BC8, SELL, RIMS3, MAN2B1, MRPL39, PAPPA, RPL18A, ZNF395, SGPP1, RELL1, NFKBIE, S100A8, NCAPD3, DLX3, PYGM, APBB1IP, BEX5, SLC44A3, TLE5, TACC1, DDX3Y, RPL30, BACE2, TMPRSS4, PPP2R2A, SF3B5, SELENOP, SCARB2, MTA1, TMEM131L, TMEM53, PLA2G4A, BCLAF1, FMO4, OSBPL3, TGFBR2, FCMR, NLRP14, ERC2, EPB41L3, SMAD7, HUNK, LPAR2, CACNB1, ZDHHC2, DDX3X, C1orf35, CDCA8, ETAA1, RCC1, TTLL3, FAM174C, IFITM3, MFAP3, CNOT7, SACK1A, RHOD, WDHD1, NFIC, SFXN1, CENPN, IYD, ATP2B1, SPIDR, NR2F6, LRR1, IMP4, CRK, COPS2, ATP5MC3, RGPD1, NOP10, GP6, FRK, PPT1, FAM177A1, ARV1, HK3, VANGL1, EHD4, UNC13B, NPFFR1, SLC6A3, B2M, NAA15, CYP2E1, KIF15, ECT2, FRMD4B, MSANTD4, PRIMA1, PPP2R5E, PTDSS1, ATG4A, TSHZ2, ANXA11, LTB4R2, PBK, TLNRD1, ARHGEF28, GNAI1, VGLL3, CRIM1, KY, CAMTA2, CHMP2A, CREB3L1, TSPAN8, GAPDH, RFC4, CIP2A, CDYL2, RALGPS2, ST8SIA5, TNFSF15, KXD1, PI4K2B, HNF1B, C2CD2, GNPTAB, C1orf159, CCDC86, ROBO2, PRADC1, PPAT, PTK2B, HSPA14, GABRA5, FHIP2B, DOCK3, SYT16, RNASEH2B, LOC102723996, MAP2K4, TTYH2, ABCG4, SF3A3, CEP89, TEX19, HOPX, PRSS23, CAVIN1, ZBTB25, FKBP5, CCNE1, IFI6, GOLT1B, ASF1B, CASK, HOMER1, TNFSF10, MAN1A1, FXYD5, KLC2, IQCC, TMEM74B, KIF5B, NOCT, MAP1LC3B2, RPS27A, LRRC4C, CELSR2, EI24, FN1, DDA1, CACNB4, PXDN, SRM, IGSF21, SAMD4B, YWHAB, H4C5, PGAM1, KIRREL1, CCDC137, SRGAP2B, ARHGAP44, BCAS2, TCEA1, MT-ND2, RBL1, STK17A, DEDD, CCDC62, CDC7, RIGI, CENPVL3, TSC22D1, BRWD1, RNF145, SCN4B, SEMA3F, SLC7A6, DNAJC14, ARSJ, RHNO1, SH3BGRL3, PCYT1A, PIGR, SLC12A2, LBX2, PKNOX1, PPA1, CDKL4, RRH, FANCM, AURKB, RASD1, HMGN2, LAD1, NDUFC2-KCTD14, PRELID3B, TMEM94, ITGAV, OASL, DAAM2, TGFBR3, SPINT2, NOP56, C5orf47, FAS, CYCS, ARCN1, PLPPR4, H4C3, H2AC4, SRD5A3, KNL1, DBI, IRF1, TMEM47, VSIG10L, AOC2, UTP20, RGS5, INF2, SP110, CDC25A, RNF207, GCN1, CHDH, CTSC, SLC8B1, PCLAF, RPF2, MTLN, H2BC6, BCL6, RADIL, ABCC11, NUTF2, CCNO, COLEC10, MGST2, GPR137B, DIAPH1, RNF133, SAR1B, H2AC16, RPL36, RPS6KB1, NKIRAS1, DENND2D, RUMY3, MLXIP, SOD1, HOXA11, RAB27B, CRABP2, EXO1, ATP5IF1, MTSS2, GAMT, NFKBIZ, MSMO1, HAPLN3, UBE2M, C3orf22, INTS5, EMC7, NAT1, PDE7A, PSMC1, EMC3, ARID5B, ASPM, LRP10, HELLS, KIAA0930, BCAS1, ACADM, KIAA0040, ZNF704, TPD52, ITSN1, CRIP2, DNAJA4, CDCP1, NDUFS7, RIC8B, NEURL1, CRYBG2, PGBD5, REPS1, MPV17L, HFM1, KITLG, FGF17, CDH11, PDE8A, GPR75, PITPNM3, RUNX1, BIRC5, IL9R, RRP36, AMD1, MCM4, VMA12, GSTM3, DUSP10, GCLM, KPNA1, FMNL2, ZNG1F, A2ML1, ADGRA2, FAXDC2, CCND1, PLAAT3, DPP9, PRKAG2, PNP, ASNSD1, DENND2B, RPL36AL, CYP4F12, LRP8, RHOB, CLPB, PPP2CA, ESRRB, TBC1D8, ZNF354A, CAPN2, STYX, AKR1C2, H3C11, RPP25, PSMC5, DUSP6, RNF148, BIRC3, COPS5, CACNB2, GPATCH2L, WRAP53, SERINC2, SALL4, AGPAT3, UBE2C, HMGN3, RPS5, DTL, UGDH, MYO19, TMCC3, UBR7, NFS1, DDRGK1, PGD, TIMM23, FKBPL, ZCCHC24, RTN3, TMEM50B, ATP1A4, H2AC19, ETV4, STEAP3, TMEM201, GRHL1, FAM193B, MPZL1, NAF1, PSMG1, FGF13, GABRA3, TSPAN7, FZD4, CYP1A1, VDAC3, STYK1, SLC30A7, RTL4, IL6ST, THEMIS2, BORCS5, SLFN5, ANTXR1, ADIG, CACHD1, GBP5, NDC1, TMTC3, SUPT4H1, SIDT1, KBTBD8, MAP4K5, CCDC25, LOC127903862, HMGN5, RPL23A, CALR, POLR2B, HES7, SMAD6, EEA1, CCAR2, KCNK9, FOXD4L3, PRDM8, STBD1, SLC8A3, CHML, MAGT1, PRR5L, RTN4, MKI67, TUBB2A, EIF4E, CYP4F8, TNFRSF10A, MASTL, CDCA4, SERTAD4, HPD, GEN1, AGL, C3, BNIPL, NONO, DHX29, PCNA, MRPS18C, GRK5, EML6, ZNF703, FAM110C, MROH6, SEMA5A, MYH6, GSTM1, NR4A1, NAA16, PSMB9, PLAAT4, ASAH2, LAMC2, COLGALT1, DTX3, TYMP, PKHD1, ALG5, SCFD2, DLEU7, HGS, CBLL1, DBNDD1, FBXO5, PLIN5, LDOC1, TENT4A, PCM1, SGK1, BLVRB, ID1, MSH6, DDX19A, TEX2, GLTP, POLR2E, C2orf69, DNAJB6, LRFN3, PRLH, PARP2, WBP4, ABHD17C, ROR1, DNA2, MT-ND3, SNX5, ELOC, PDZK1IP1, FAM241A, CD99, CCT3, H4C15, ITGBL1, CEP295, DLG5, DPF3, PPIP5K2, CCP110, SASS6, HS3ST1, HIP1R, WNK1, JCAD, ATP5F1E, RPL8, YWHAZ, MCM10, FYB2, SLPI, CES3, CD83, COX6B1, ERVMER34-1, PLPP2, ANO5, DCK, HMMR, MNS1, HSPBP1, SGO2, NBPF26, PGM1, SH3GL3, SEC24C, ZNF689, CATSPERB, ALYREF, PTTG1IP2, ADGRL1, SLC25A44, NFASC, CASS4, ATP5MG, SPIC, UCK2, RRS1, SNAI1, GLIS1, TMEM40, ARL4C, MED12L, WT1, THRSP, DUS4L-BCAP29, MINDY1, EXOSC10, ALDH3A2, PTMA, H2AC14, GXYLT2, MAPKAPK3, NUP43, CHRNA5, DENND2C, SAA2-SAA4, H2AZ1, CTNNA2, SV2A, HSPE1, AUTS2, SRGN, DHRSX, PATL2, ATN1, GRIN2D, GPAT2, HTRA1, RIN1, GNL2, NOS3, CLPTM1L, PLA2G4D, GSR, PDSS1, OSBPL7, CCDC141, TMEM63A, ABHD6, CREBL2, SH3GL2, TTN, MYORG, CCT8, PLCXD1, ZNF117, ADGRE5, TAP1, H2BC12L, NLGN4X, GNG14, TMPRSS6, RFLNB, WIPI1, CNTNAP3B, GRM8, FZD7, DUSP16, CHPF, SQOR, FFAR2, CHCHD7, TPM3, ARPC4-TTLL3, HK1, RBM8A, ORAI1, PCMT1, VAV3, SLC25A4, EIF4B, PSMD11, BRCA2, PRKCSH, PPP1R13B, PPP2CB, REEP5, C3orf38, ATP5MC1, LEF1, ERAS, TMSB10, LPXN, MAP3K1, PAQR9, MGST3, TRIM54, H3C6, MINAR1, ACAA2, POF1B, UGT2B28, NDST1, CEP85L, PAM, CDK1, BZW1, SPRY3, NABP1, CAMKMT, TMEM70, TUBA4A, PAFAH2, AMOTL2, LETM2, KRTCAP2, RNF43, RAP1A, KIF23, CDC20, ACSS2, MAP3K5, OR2M3, SAMD12, LOC128125816, ARMC1, URB2, FSTL3, SRSF3, FOXM1, KMT5C, MTHFD1, CIB2, HOXD13, CCDC85B, COL5A1, MRPS18A, H1-6, PDK4, BCAP29, FHOD1, GASK1B, CHAF1A, FH, XAB2, CRACD, H3C3, FOXD2, FOXJ2, LMO4, SIX4, ANKRD50, NACAD, MCM2, APCDD1, SRD5A1, FANCA, LAMA3, SSTR2, CAMK2D, TM2D2, CHRNA3, ETS1, YAP1, HNRNPD, KCNU1, DYNLL1, AUP1, GART, LLGL2, ERVK3-1, IL22RA1, KIF20B, TNFRSF10D, TEX12, MND1, ANG, SORT1, NETO2, CLCC1, HIGD2A, GYG1, CFAP298-TCP10L, MAGEA2B, BAZ2A, PINX1, OR11H12, FCGBP, H2AC21, HAUS8, GBP2, H1-10, TAF1D, ASGR1, CYP2S1, CCNF, JPT1, DNM2, UGT1A1, PADI2, PLEKHF1, LRIG3, TNFRSF10B, MT-CO1, HLA-B, FOXD4L5, SDC1, NUDC, ARL1, H2AC13, ADAM19, TSPAN15, SH3TC2, KIAA2013, SYNGR1, SDR42E1, CKAP2L, SCART1, CCDC13, SLC29A1, ALAS1, RHOBTB3, MCM6, ACVR1B, CCDC28B, MAD2L1, GOLGA6L7, SERF2, HSP90AB1, RAB5IF, PLEKHG4B, GGH, CBR3, HYPK, ACP4, ARHGAP45, NDUFV3, VEGFA, PLCH1, FSBP, NEBL, RNF126, NOP16, SLC36A2, SGPP2, DUSP3, AP5B1, PSRC1, ATOX1, SMIM10L2B, EPHB3, ELF4, PATL1, CTSB, SERF1B, TUBA1C, HS3ST3B1, FLT4, WASHC3, MAGEA10, BCL2L12, OTUD3, HOXA1, LSM10, TUBA1B, KISS1, RRP1B, SLC39A1, ANKRD53, CRISP3, KIAA1217, GTF3C6, LARGE1, EIF2S1, SMARCA5, SULT1A2, PLS3, PADI3, MANBA, KIAA0513, COLEC11, TNFSF18, OAS1, EIF5A2, OLIG2, ERCC6L, SLC16A6, DPY19L1, MEF2D, ELAC2, PLPP3, EIF2B1, LAMC1, RAD54B, KIAA0586, JAK3, SF3B4, H2BC4, ADAP2, BAG3, CLTB, AMPH, TXNL4A, SLC25A24, NBEAL2, UQCRFS1, PSD3, GALE, C1orf162, GSG1L, ACBD5, SLC30A1, CD47, G6PD, SH3PXD2A, EPHX4, MRPL18, ZYG11A, PRDX1, RER1, USF1, FBXO32, MT-ND1, PACS1, CLIP4, TGM5, AKIRIN1, RHOC, PMP22, LYPLA2, PLK4, TLR7, IMPA2, LUZP2, ADGRL3, MAML3, AZGP1, PWWP3B, PGC, CCL7, LOC102724594, SELENOW, ATP6V1B2, PNPLA6, SHCBP1, PPIF, CT45A2, SLF1, MYO9B, CCK, UGT2B10, UQCRH, MAGEA1, C1QBP, PPP2R5A, SH2D4A, CAPZB, SULT1A1, PSMD3, DR1, C16orf46, DLST, RADX, CORO1C, C12orf43, PXYLP1, SYNPO2L, PDE4D, COX5A, IKZF3, NOSTRIN, TAF4, ANO4, NRXN3, ADAMTSL1, IL19, CD55, RPS26, PEG10, COL6A3, PNN, SLC52A3, DHH, ADORA1, PA2G4, GOT2, MAB21L3, PAPOLB, NLRP4, KRT8, TLR3, MT1X, GATAD2A, RNF26, IRX5, RAPSN, RGS17, MT-CO3, ANKRD13D, CCN4, FBXL7, TMEM147, EMC1, TACC3, DLGAP5, PRMT5, WNK4, SIPA1L1, IRF6, RNF168, AKAP1, CDKN3, GCM1, EIF4A2, LRRC8C, PPARGC1A, ATP5PF, PREX1, TTLL7, BMI1, EMC8, ARHGAP31, PGAP1, BPNT2, P4HB, AP3D1, MAGI3, BARD1, C5orf34, IFIT1, BRD4, TCP10L, MAPKAPK2, SMOC1, MACC1, DSCC1, CCDC124, GNA11, NPLOC4, ASIC3, CCL8, RDH13, UQCRB, ATP1A1, HSD11B1, EMC6, DAPP1, RPS15, EHD1, DOK3, MYLK2, COL7A1, TMEM97, ICMT, PPP1R14B, GAS6, E2F1, GINS3, NDFIP2, SRRM3, POP1, STEAP4, CHAF1B, PDCD11, PRP4K, SMIM31, CASP1, IL18, UGT1A7, MT-CYB, DHFR, H2AC6, BIVM-ERCC5, PAQR5, EPN3, IFI27L2, RPL19, DSP, FES, TUBB, SAA2, FERMT3, VPS26A, CPEB4, CT45A1, SAMD9, FURIN, HIVEP3, METTL16, PRRT2, TPRG1L, LSM4, IER5, ISYNA1, EPHX1, NR4A2, PPP2R5B, GGTLC3, CHI3L2, GPR157, AMPD1, H3C1, NTNG1, IVNS1ABP, SMPD3, DYRK2, TJP3, UBA7, TONSL, TMSB15B, TUBG1, FIRRM, DPP10, USP2, CACNA1I, MT-CO2, H2AC7, STRAP, MRPL12, PLPP1, RIMKLA, GPX8, NASP, SPRY2, TRIM38, BOC, WDR76, TMPRSS11E, PTBP1, NUDT4, EFCAB10, PRSS12, RBP5, MT2A, MREG, UBASH3B, IRF2BP2, A1BG, SSR3, KRT80, MEIS1, SLC39A11, SDC4, PWWP3A, RASL11A, DERA, IRAK2, C3orf70, SLBP, ALX4, SNX3, STX16, LRPAP1, NFKBIA, CHST15, E2F2, SCARA3, PCDH11X, PFN1, MAT1A, APOLTP, MBD3, SYK, CLEC7A, ADGRE2, USP1, INTS10, IL17RE, DCAF4L1, TXLNA, FCHSD2, SULT1A4, CCNB1, ABCC12, MSH4, MRPS28, PSMB8, HSD17B12, KATNAL1, HSPA6, GINS4, ADAM23, PSMC3, ASB13, NDUFB10, ACTA2, NHS, GFOD2, TLE1, EDN1, LCN2, NUSAP1, KCNS3, CLSPN, MAP3K8, RGMA, TRIM47, SACK1D, MRPL36, COL27A1, RPS23, CHD1, SLC27A6, MSI2, FRRS1, ANXA7, PHEX, RRM2, SLURP1, HLA-C, NAA20, KLF5, MYO3B, ANK1, EXTL2, TECR, RELB, SNX24, NDC80, RHOBTB2, H4C11, TUBB4B, NPAS2, FRMPD3, CAMK1D, BDKRB2, CCNE2, H2BC18, TCP1, AKAP8L, KCTD9, DDX23, FRMD8, KLHL25, GPR19, FTH1, PTCH2, TYRO3, PPP1R13L, NPM2, MUC4, SH3BGRL, SNTB1, USP15, WDR49, SLC35F3, DCHS2, CEP55, ANLN, P4HA2, CFAP73, SUPT16H, RNASE13, MTDH, GTF2H2, SCAF4, SLCO3A1, SLC16A7, DEFB134, RABGGTB, PAG1, GPRC5B, ZG16, GSTM5, TMEM120B, UNC5B, PTGES3, PSMA7, HERC6, TMEM165, NLGN3, EXTL3, IL15, ILF2, SLC9B2, ZDHHC5, GBP3, EML5, RAB3A, JPH3, MYBL1, CCSAP, PRLR, L2HGDH, MYBL2, PARP14, OXTR, PDGFD, UBE2N, SLA, FARSB, CAP1, PTGER3, LRG1, TGFA, METRNL, ITGB6, KIFC3, LETM1, NME2, CD40, LRRTM4, GLOD4, SPMIP8, GNAT3, SLC8A2, UACA, H3C14, MT-ND4, DNAJC8, PLPBP, CCDC163, MICOS10, ZNF684, RNASEH2A, TSC22D2, H3C13, PJA1, TOP1, PRKDC, CCDC181, TNFAIP2, PATJ, NOTCH2NLA, FREY1, SSUH2, MAK16, NOMO2, LAPTM4B, SNAI2, AAK1, CORIN, PDE4B, SLITRK2, SRGAP1, ENAH, RAD21L1, PCDH9, PMF1, CT45A5, GDPD5, SGTA, CCNA2, LONRF3, HSP90AA1, YBX1, SEC24A, TENM2, NCEH1, TP63, HNRNPH1, TMEM63C, IL13, NEUROD4, CRACDL, SERTAD2, PAK1IP1, COQ10B, GNAT1, TNFRSF6B, NYNRIN, HIPK1, PARK7, ENO2, ROR2, SERPINB5, SDR16C5, LDHB, MSS51, PTPRK, JUNB, ARPP19, SCEL, ACTN4, PRDX2, SPATS2L, KLHL13, TPRG1, RASAL3, H2AC8, EXOC8, CLIC6, ZNF711, RAB38, RPL22L1, PIMREG, SH3BP4, UBE2O, H3C15, SOCS4, FEZ1, FOXF2, TRPS1, CHEK1, ESPL1, CCNJL, H2AC18, HSPA4L, CXXC4, AAGAB, NHP2, FASN, KNTC1, SPATA32
Column: mmc2.xlsx-Table_S3_Up_DARO_vs_WT-Unnamed_1

Paper: PMC13564067 (part 2 of 6)
